Paper: PMC11976867 (part 2 of 2)
Source: Rummagene, which extracts columns of genes from supplementary tables. Genes are given as human symbols even where the study used another organism, and not in the table's order.

Column: pr4c00931_si_003.xlsx-S2I_LFQ_analyst_output-Unnamed_0
Genes (2289): AAAS, AAK1, AATF, ABCB10, ABCB7, ABCD1, ABCD3, ABCE1, ABCF1, ABCF2, ABCF3, ABHD14B, ACACA, ACACB, ACAD9, ACAT1, ACBD3, ACD, ACIN1, ACLY, ACO2, ACOT7, ACOT9, ACSF3, ACSL3, ACTA1, ACTB, ACTL6A, ACTN4, ACTR1A, ACTR2, ADAR, ADARB2, ADD1, ADNP, ADSL, AFAP1, AFF1, AFF4, AFG3L2, AGFG1, AGO2, AGO3, AGPS, AHCTF1, AHCY, AHCYL1, AHNAK, AHNAK2, AHSA1, AIFM1, AIMP1, AIMP2, AK1, AK2, AKAP1, AKAP12, AKAP13, AKAP17A, AKAP8, AKAP8L, ALAS1, ALDH18A1, ALDH1B1, ALDOA, ALDOC, ALG5, ALYREF, ANAPC1, ANKHD1, ANKRD11, ANKRD17, ANKRD28, ANKZF1, ANLN, ANP32B, ANP32E, ANXA1, ANXA2, ANXA5, ANXA6, AP1M1, AP2A1, AP2A2, AP2B1, AP2M1, AP3B1, AP3D1, AP3M1, AP3S1, APC, APEX1, API5, APRT, AQR, ARAF, ARCN1, ARF1, ARF4, ARHGDIA, ARHGEF1, ARHGEF16, ARHGEF2, ARID1B, ARID2, ARID4B, ARL1, ARL2, ARL6IP5, ARL8A, ARL8B, ARMCX2, ARPC1B, ASCC1, ASCC2, ASCC3, ASF1B, ASH1L, ASPM, ASS1, ATAD1, ATAD2, ATAD3A, ATAD3B, ATAD5, ATF7, ATIC, ATL2, ATL3, ATN1, ATP1A1, ATP2A2, ATP2B1, ATP5F1A, ATP5F1B, ATP5F1C, ATP5F1D, ATP5MF, ATP5MG, ATP5MK, ATP5PB, ATP5PD, ATP5PF, ATP5PO, ATP6V1A, ATP6V1B2, ATP6V1H, ATRX, ATXN10, ATXN2, ATXN2L, AUP1, AURKA, AURKB, B2M, BABAM1, BAG2, BAG3, BANF1, BASP1, BAZ1A, BAZ1B, BAZ2A, BAZ2B, BBX, BCAP31, BCAS2, BCCIP, BCKDHA, BCKDK, BCL9L, BCLAF1, BCOR, BCORL1, BIRC2, BIRC5, BIRC6, BLM, BLVRA, BMP2K, BMS1, BOD1L1, BOP1, BPTF, BRCA1, BRCA2, BRD2, BRD3, BRD4, BRD7, BRD9, BRIP1, BRIX1, BRWD1, BSG, BST2, BTAF1, BTF3, BUB1, BUB1B, BUB3, BUD13, BUD23, BUD31, BYSL, C11orf98, C12orf43, C1QBP, C1orf35, CACTIN, CACUL1, CACYBP, CAD, CALD1, CALR, CALU, CAMK2G, CAMSAP1, CAND1, CANX, CAP1, CAPN1, CAPRIN1, CAPZA1, CAPZA2, CAPZB, CASC3, CAST, CBR1, CBS, CBX3, CBX4, CBX5, CBX8, CC2D1A, CCAR1, CCAR2, CCDC102A, CCDC12, CCDC124, CCDC137, CCDC47, CCDC59, CCDC71L, CCDC86, CCNB1, CCNL1, CCNL2, CCNT1, CCT2, CCT3, CCT4, CCT5, CCT6A, CCT7, CCT8, CD2BP2, CD44, CDC123, CDC16, CDC20, CDC27, CDC37, CDC40, CDC42, CDC42BPA, CDC5L, CDC6, CDC73, CDCA2, CDCA5, CDCA7L, CDCA8, CDK1, CDK11B, CDK12, CDK13, CDK2, CDK5, CDK5RAP1, CDK6, CDKN2AIP, CDS2, CDV3, CDYL, CEBPZ, CELF1, CENPC, CENPT, CENPU, CEP152, CEP350, CEP55, CEP85, CERS2, CETN2, CFAP20, CFDP1, CFL1, CGAS, CHAF1A, CHAMP1, CHCHD2, CHCHD3, CHD1, CHD2, CHD3, CHD4, CHD6, CHD7, CHD8, CHD9, CHERP, CHLSN, CHMP4B, CHMP5, CHORDC1, CHTF18, CHTF8, CHTOP, CIAO2B, CIAPIN1, CIRBP, CIZ1, CKAP2, CKAP4, CKAP5, CKB, CLASP1, CLASP2, CLASRP, CLIC1, CLINT1, CLNS1A, CLPB, CLPTM1, CLPTM1L, CLPX, CLSPN, CLTA, CLTC, CLU, CLUH, CMPK1, CMTR1, CNN2, CNOT1, CNOT12, CNOT2, CNOT7, CNP, CNPY2, COA4, COBL, COIL, COLGALT1, COMMD4, COPA, COPB1, COPB2, COPE, COPG1, COPG2, COPS4, COPZ1, CORO1B, CORO1C, CORO7, COTL1, COX20, COX4I1, COX5A, COX5B, CPA4, CPNE1, CPS1, CPSF1, CPSF2, CPSF3, CPSF4, CPSF6, CPSF7, CPT1A, CRNKL1, CRYZ, CS, CSDE1, CSE1L, CSNK1A1, CSNK1E, CSNK2A1, CSNK2A2, CSNK2B, CSTF2, CTBP2, CTCF, CTNNA1, CTNND1, CTPS1, CTPS2, CTR9, CTTN, CUL4A, CUX1, CWC15, CWC22, CWC27, CYB5B, CYB5R3, CYC1, CYFIP2, CYLD, DAB2, DAP3, DARS1, DARS2, DAZAP1, DBI, DBT, DCAF1, DCAF13, DCAF7, DCAKD, DCLRE1A, DCP1A, DCTN1, DDB1, DDOST, DDX1, DDX10, DDX17, DDX18, DDX19A, DDX19B, DDX20, DDX21, DDX23, DDX24, DDX27, DDX31, DDX39A, DDX39B, DDX3X, DDX41, DDX42, DDX46, DDX47, DDX5, DDX50, DDX51, DDX52, DDX54, DDX55, DDX56, DDX6, DECR1, DECR2, DEK, DENR, DEPDC7, DERL2, DGAT1, DHCR24, DHFR, DHRS7B, DHX15, DHX16, DHX29, DHX30, DHX33, DHX36, DHX37, DHX38, DHX57, DHX8, DHX9, DIAPH1, DIAPH3, DICER1, DIDO1, DIMT1, DIS3, DKC1, DLAT, DLD, DMAP1, DNAJA1, DNAJA2, DNAJA3, DNAJB11, DNAJC10, DNAJC11, DNAJC13, DNAJC2, DNAJC21, DNAJC9, DNM1L, DNM2, DNMT1, DNTTIP1, DNTTIP2, DPM1, DPP3, DPY30, DPYSL2, DRG1, DRG2, DROSHA, DSG1, DSG2, DSP, DUT, DVL1, DVL2, DVL3, DYNC1H1, DYNC1I2, DYNC1LI1, DYNC1LI2, DYNLL1, DYNLL2, DYNLRB1, DYNLT1, EBNA1BP2, EBP, ECD, ECH1, ECHDC1, ECHS1, ECPAS, ECT2, EDC3, EDC4, EDF1, EED, EEF1A1, EEF1A2, EEF1B2, EEF1D, EEF1E1, EEF1G, EEF2, EFTUD2, EHMT1, EHMT2, EIF1, EIF1AX, EIF2A, EIF2AK2, EIF2B4, EIF2D, EIF2S1, EIF2S2, EIF2S3, EIF3A, EIF3B, EIF3C, EIF3D, EIF3E, EIF3F, EIF3G, EIF3H, EIF3I, EIF3J, EIF3K, EIF3L, EIF3M, EIF4A1, EIF4A2, EIF4A3, EIF4B, EIF4E, EIF4E2, EIF4ENIF1, EIF4G1, EIF4G2, EIF4G3, EIF4H, EIF5, EIF5A, EIF5B, EIF6, ELAC2, ELAVL1, ELL2, ELMO2, ELOA, ELOC, ELP1, EMC1, EMC7, EMD, EME1, EMG1, EMSY, ENO1, EP400, EPB41L2, EPC2, EPPK1, EPRS1, ERAL1, ERBIN, ERCC3, ERCC5, ERF, ERGIC2, ERH, ERICH1, ERLIN1, ERLIN2, ERP29, ESF1, ESPL1, ESS2, ESYT1, ESYT2, ETF1, ETFA, ETFB, EWSR1, EXOC4, EXOSC1, EXOSC10, EXOSC2, EXOSC3, EXOSC4, EXOSC5, EXOSC6, EXOSC7, EXOSC8, EXOSC9, EZR, FADS1, FAF2, FAM117B, FAM120A, FAM120C, FAM193A, FAM50A, FANCI, FAR1, FARP1, FARSA, FARSB, FASN, FASTKD2, FASTKD4, FASTKD5, FBL, FBN2, FBRS, FBRSL1, FBXO28, FDPS, FDXR, FEN1, FERMT2, FH, FIP1L1, FKBP15, FKBP3, FKBP4, FLAD1, FLII, FLNA, FLNB, FLOT1, FLOT2, FLYWCH1, FLYWCH2, FMR1, FOXP1, FOXP2, FOXP4, FOXRED1, FRG1, FRYL, FSCN1, FTSJ3, FUBP1, FUBP3, FUS, FXR1, FXR2, FYTTD1, G3BP1, G3BP2, G6PD, GADD45GIP1, GALK1, GALNT2, GANAB, GAPDH, GAPVD1, GAR1, GART, GATAD2A, GATAD2B, GCAT, GCDH, GCLM, GCN1, GDI2, GEMIN4, GEMIN5, GFM1, GFM2, GFPT1, GIGYF2, GKAP1, GLA, GLMN, GLS, GLT8D1, GLUD1, GLYR1, GMPPA, GMPS, GNAS, GNB1, GNL2, GNL3, GNL3L, GOLGA2, GOLGA3, GPALPP1, GPAT4, GPATCH1, GPATCH4, GPATCH8, GPBP1, GPI, GPKOW, GRPEL1, GRSF1, GRWD1, GSE1, GSK3A, GSK3B, GSPT1, GSTK1, GSTP1, GTF2E1, GTF2E2, GTF2F1, GTF2F2, GTF2H2C, GTF2H3, GTF2I, GTF3C1, GTF3C2, GTF3C3, GTF3C4, GTF3C5, GTPBP1, GTPBP4, GTPBP6, GTSE1, H1-10, H1-2, H1-4, H1-5, H2AC20, H2AC6, H2AX, H2AZ2, H2BC13, H2BC26, H3C15, H4C1, HACD3, HACL2, HADHA, HADHB, HARS1, HARS2, HAT1, HAUS8, HAX1, HBS1L, HCFC1, HDAC1, HDAC2, HDAC3, HDGF, HDGFL2, HDHD5, HDLBP, HEATR1, HELLS, HELZ, HEXIM1, HIGD1A, HINT1, HIP1R, HJURP, HK1, HK2, HLA-A, HLA-B, HLA-C, HLTF, HM13, HMGA1, HMGB1, HMGB2, HMGB3, HMGCS1, HMGXB4, HMMR, HNRNPA0, HNRNPA1, HNRNPA2B1, HNRNPA3, HNRNPAB, HNRNPC, HNRNPD, HNRNPDL, HNRNPF, HNRNPH1, HNRNPH2, HNRNPH3, HNRNPK, HNRNPL, HNRNPLL, HNRNPM, HNRNPR, HNRNPU, HNRNPUL1, HNRNPUL2, HP1BP3, HPDL, HSD17B10, HSD17B12, HSD17B4, HSDL1, HSDL2, HSP90AA1, HSP90AB1, HSP90B1, HSPA1B, HSPA4, HSPA5, HSPA8, HSPA9, HSPB1, HSPB8, HSPD1, HSPE1, HSPH1, HTATSF1, HUWE1, HYOU1, IARS1, IARS2, ICE2, IDH1, IDH2, IDH3A, IDH3B, IDH3G, IDI1, IFI16, IFRD2, IGBP1, IGF2BP1, IGF2BP2, IGF2BP3, IGF2R, IGHMBP2, IK, ILF2, ILF3, IMMT, IMP3, IMP4, IMPA1, IMPA2, IMPDH2, INCENP, INF2, ING3, INPPL1, INTS1, INTS12, INTS14, INTS3, INTS7, IPO11, IPO5, IPO7, IPO9, IQGAP1, ISY1, ITGB1, ITPR3, IWS1, JMJD1C, JPT1, JUNB, JUP, KANK1, KANK2, KARS1, KAT6A, KAT7, KDM1A, KDM3B, KDM5A, KHDRBS1, KHSRP, KIF11, KIF14, KIF1B, KIF1C, KIF20A, KIF21A, KIF22, KIF23, KIF2A, KIF2C, KIF4A, KIF5B, KIFBP, KIFC1, KMT2A, KMT5B, KNL1, KNOP1, KPNA1, KPNA2, KPNA3, KPNA6, KPNB1, KRI1, KRR1, KRT18, KTN1, L3MBTL2, LAMTOR5, LARP1, LARP1B, LARP4, LARP4B, LARP7, LARS1, LARS2, LAS1L, LASP1, LBR, LDHA, LDHB, LENG8, LEO1, LGALS1, LGALS3BP, LIG3, LIMA1, LIN54, LLPH, LMAN1, LMAN2, LMNA, LMNB1, LMNB2, LMO7, LONP1, LPL, LRIF1, LRPPRC, LRRC40, LRRC47, LRRC59, LRRFIP1, LRRIQ1, LRSAM1, LRWD1, LSG1, LSM14A, LSM14B, LSM2, LSM3, LSM4, LSM7, LSM8, LTN1, LTV1, LUC7L, LUC7L2, LUC7L3, LUZP1, LYAR, MACF1, MACROD1, MACROH2A1, MADD, MAFK, MAGEA1, MAGEB2, MAGED2, MAGOHB, MAGT1, MAK16, MAP1B, MAP2K2, MAP3K7, MAP4, MAP4K4, MAP7D3, MAPRE1, MAPRE2, MARCKS, MARK2, MAT2A, MATR3, MBD2, MBD3, MBNL1, MCCC1, MCCC2, MCM10, MCM2, MCM3, MCM3AP, MCM4, MCM5, MCM6, MCM7, MCMBP, MCRIP2, MCU, MDC1, MDH2, MDN1, MECOM, MECP2, MED1, MED12, MED16, MED23, MED26, MEN1, MEPCE, METAP2, MEX3A, MFAP1, MFF, MFN2, MGA, MIDEAS, MINK1, MIS18BP1, MISP, MKI67, MLF2, MLH1, MLLT3, MMS19, MMUT, MOB1A, MOGS, MORF4L1, MORF4L2, MOV10, MPHOSPH10, MPHOSPH8, MRE11, MRGBP, MRI1, MRPL1, MRPL12, MRPL13, MRPL15, MRPL16, MRPL17, MRPL2, MRPL20, MRPL21, MRPL22, MRPL24, MRPL27, MRPL28, MRPL3, MRPL37, MRPL38, MRPL39, MRPL4, MRPL41, MRPL44, MRPL48, MRPL49, MRPL50, MRPL58, MRPL9, MRPS10, MRPS14, MRPS18B, MRPS2, MRPS22, MRPS24, MRPS27, MRPS30, MRPS31, MRPS34, MRPS35, MRPS5, MRPS7, MRPS9, MRTO4, MSH2, MSH3, MSH6, MSN, MSTO1, MT-CO2, MTA1, MTA2, MTCH2, MTDH, MTF2, MTFP1, MTHFD1, MTHFD1L, MTO1, MTPAP, MTREX, MTRR, MTUS1, MUS81, MVB12A, MYBBP1A, MYH9, MYL12A, MYL6, MYO1B, MYO1C, MYO1E, MYO6, MYOF, MYPN, NAA10, NAB1, NACA, NAMPT, NAP1L1, NAP1L4, NARS1, NARS2, NASP, NAT10, NBN, NCAPD2, NCAPG, NCAPG2, NCAPH, NCBP1, NCBP2, NCBP3, NCLN, NCOA6, NCOR1, NCOR2, NDC1, NDUFA10, NDUFA13, NDUFA5, NDUFA6, NDUFA8, NDUFA9, NDUFS1, NDUFS2, NDUFS3, NDUFS7, NDUFV1, NEDD8, NEK9, NELFB, NELFE, NEMF, NES, NFAT5, NFIC, NFIX, NFS1, NFX1, NFXL1, NGDN, NHP2, NHS, NIBAN2, NID2, NIFK, NIP7, NIPBL, NKAP, NKRF, NKTR, NMD3, NME2, NMT1, NNT, NOC2L, NOC3L, NOC4L, NOL10, NOL11, NOL12, NOL6, NOL7, NOL8, NOL9, NOLC1, NOM1, NOMO1, NONO, NOP14, NOP16, NOP2, NOP53, NOP56, NOP58, NOSIP, NPEPPS, NPM1, NPM3, NRAS, NSA2, NSD1, NSD2, NSD3, NSDHL, NSF, NSRP1, NSUN2, NT5DC2, NUBP2, NUCLEOLIN, NUDC, NUDT21, NUFIP2, NUMA1, NUP107, NUP133, NUP153, NUP155, NUP160, NUP188, NUP205, NUP210, NUP214, NUP35, NUP42, NUP43, NUP50, NUP54, NUP62, NUP85, NUP88, NUP93, NUP98, NUSAP1, NVL, NXF1, OAT, OCRL, OGT, OPA1, ORC2, ORC3, OSBPL8, OSGEP, OTUB1, OTUD4, OXA1L, OXCT1, OXSR1, P4HA1, P4HA2, P4HB, PA2G4, PABPC1, PABPC4, PABPN1, PAF1, PAFAH1B3, PAICS, PAK1IP1, PAK2, PARK7, PARP1, PARVB, PATL1, PAXIP1, PBRM1, PC, PCBP1, PCBP2, PCCA, PCCB, PCF11, PCGF6, PCID2, PCK2, PCM1, PCMT1, PCNA, PCNP, PCOLCE, PCSK9, PDAP1, PDCD11, PDCD4, PDCD5, PDCD6, PDCD6IP, PDE3A, PDHA1, PDHB, PDHX, PDIA3, PDIA4, PDIA6, PDLIM5, PDLIM7, PDS5A, PDS5B, PEG10, PELO, PELP1, PES1, PEX14, PEX3, PFAS, PFDN2, PFDN5, PFKL, PFKM, PFKP, PFN1, PGAM1, PGAM5, PGD, PGK1, PGM2, PGM3, PGRMC1, PGRMC2, PHAX, PHB1, PHB2, PHC3, PHF14, PHF2, PHF21A, PHF23, PHF3, PHF6, PHF8, PHGDH, PHIP, PHLDA2, PHRF1, PIAS1, PICALM, PIGK, PIH1D1, PIK3C2A, PINX1, PIP5K1A, PKM, PKN1, PKN2, PKN3, PKP4, PLA2G4A, PLAA, PLD3, PLEC, PLEKHA2, PLEKHA5, PLIN3, PLK1, PLOD1, PLOD2, PLOD3, PLRG1, PLS3, PMPCA, PMPCB, PMS1, PNN, PNPLA6, POGZ, POLA1, POLD1, POLD2, POLD3, POLDIP2, POLDIP3, POLR1A, POLR1C, POLR1E, POLR1F, POLR1G, POLR2A, POLR2B, POLR2E, POLR2H, POLR3A, POLR3C, POLRMT, POM121, POM121C, PON2, POP1, POP4, POR, POT1, PPA1, PPAN, PPFIA1, PPIA, PPIB, PPIH, PPIL1, PPIL2, PPIL3, PPM1F, PPM1G, PPME1, PPP1CA, PPP1CB, PPP1CC, PPP1R10, PPP1R12A, PPP1R13L, PPP1R14B, PPP1R15B, PPP1R2B, PPP2R1A, PPP6C, PPP6R1, PPP6R3, PQBP1, PRCC, PRDX1, PRDX2, PRDX3, PRDX5, PRDX6, PRKACA, PRKAR2A, PRKCA, PRKCI, PRKCSH, PRKDC, PRKRA, PRMT1, PRMT5, PRORP, PRP4K, PRPF19, PRPF3, PRPF31, PRPF38A, PRPF4, PRPF40A, PRPF6, PRPF8, PRPS1, PRPS2, PRPSAP2, PRRC2A, PRRC2B, PRRC2C, PSAT1, PSIP1, PSMA4, PSMA7, PSMC1, PSMC2, PSMC3, PSMC4, PSMC5, PSMC6, PSMD1, PSMD11, PSMD12, PSMD13, PSMD14, PSMD2, PSMD3, PSMD4, PSMD7, PSME3, PSME3IP1, PSPC1, PTBP1, PTBP3, PTCD3, PTDSS1, PTDSS2, PTGES2, PTGR1, PTGR3, PTK2, PTPMT1, PTPN23, PTRH2, PUF60, PUM1, PUM2, PUM3, PURA, PURB, PUS1, PUS7, PWP1, PWP2, PYCR1, PYCR2, PYCR3, PYGB, PYGL, PYM1, QNG1, QPCTL, QRICH1, QSER1, QTRT2, RAB10, RAB11A, RAB14, RAB18, RAB1A, RAB1B, RAB21, RAB2A, RAB32, RAB34, RAB3GAP2, RAB5A, RAB5C, RAB6A, RAB7A, RAB8A, RAB9A, RABL6, RACGAP1, RACK1, RAD21, RAD50, RAD51, RAE1, RAI1, RALY, RAN, RANBP1, RANBP2, RANGAP1, RAP1B, RAP2C, RARS1, RARS2, RB1CC1, RBBP4, RBBP6, RBBP7, RBFOX2, RBIS, RBM10, RBM14, RBM15, RBM17, RBM19, RBM22, RBM25, RBM26, RBM27, RBM28, RBM3, RBM34, RBM39, RBM4, RBM41, RBM8A, RBMX, RBMX2, RBX1, RC3H1, RC3H2, RCC1, RCC1L, RCC2, RCL1, RCN1, RCN2, RCOR1, RDH11, RECQL, RER1, RERE, REXO4, RFC1, RFC2, RFC3, RFX5, RHEB, RHOA, RHOG, RHOT2, RIC8A, RICTOR, RIF1, RIMS1, RING1, RIOK1, RMP64, RNF168, RNF169, RNF20, RNF213, RNF216, RNF5, RNPS1, RO60, ROBO1, RP9, RPA1, RPAP3, RPF1, RPF2, RPL10, RPL10A, RPL11, RPL12, RPL13, RPL13A, RPL14, RPL15, RPL17, RPL18, RPL18A, RPL19, RPL21, RPL22, RPL23, RPL23A, RPL24, RPL26L1, RPL27, RPL27A, RPL28, RPL29, RPL3, RPL30, RPL31, RPL34, RPL35, RPL35A, RPL36, RPL36AL, RPL38, RPL4, RPL5, RPL6, RPL7, RPL7A, RPL7L1, RPL8, RPL9, RPLP0, RPLP2, RPN1, RPN2, RPP25, RPP30, RPP38, RPP40, RPRD2, RPS10, RPS11, RPS12, RPS13, RPS14, RPS15, RPS15A, RPS16, RPS17, RPS18, RPS19, RPS2, RPS20, RPS21, RPS23, RPS24, RPS25, RPS26, RPS27, RPS27L, RPS28, RPS3, RPS3A, RPS4X, RPS5, RPS6, RPS6KA3, RPS7, RPS8, RPS9, RPSA, RPUSD3, RRAS2, RRBP1, RREB1, RRM1, RRP1, RRP12, RRP15, RRP1B, RRP7A, RRP8, RRP9, RRS1, RSBN1L, RSF1, RSL1D1, RSL24D1, RTCB, RTF1, RTN4, RTRAF, RUNX3, RUVBL1, RUVBL2, SACK1D, SACK1H, SAE1, SAFB, SAFB2, SAMD1, SAP30BP, SAR1A, SARNP, SART1, SART3, SAV1, SBDS, SBNO1, SCAF11, SCAMP2, SCAMP3, SCCPDH, SCD, SCFD1, SCO1, SCRIB, SCYL1, SDAD1, SDF2, SDHA, SEC11A, SEC16A, SEC22B, SEC23A, SEC23B, SEC24A, SEC24C, SEC61A1, SEC63, SECISBP2, SECISBP2L, SELENOI, SENP1, SENP3, SENP5, SEPTIN11, SEPTIN7, SEPTIN9, SERBP1, SERPINH1, SET, SETD1A, SETD2, SETX, SF1, SF3A1, SF3A2, SF3A3, SF3B1, SF3B2, SF3B3, SF3B4, SF3B5, SF3B6, SFPQ, SFXN1, SFXN3, SFXN4, SGO2, SH2D4A, SH3PXD2B, SHC1, SHMT2, SHOC2, SHTN1, SIN3A, SKIC8, SKP1, SKP2, SLAIN2, SLC12A7, SLC16A1, SLC16A3, SLC1A5, SLC25A1, SLC25A10, SLC25A11, SLC25A13, SLC25A17, SLC25A21, SLC25A22, SLC25A24, SLC25A29, SLC25A3, SLC25A4, SLC25A5, SLC25A6, SLC27A4, SLC2A1, SLC35B2, SLC35E1, SLC38A2, SLC3A2, SLC7A5, SLC7A6, SLIRP, SLK, SLTM, SLU7, SLX4, SMAP2, SMARCA1, SMARCA4, SMARCA5, SMARCAD1, SMARCB1, SMARCC1, SMARCC2, SMARCD2, SMARCD3, SMARCE1, SMC1A, SMC2, SMC3, SMC4, SMC5, SMCHD1, SMG8, SMG9, SMN1, SMPD4, SNCA, SND1, SNIP1, SNRNP200, SNRNP40, SNRNP70, SNRPA, SNRPA1, SNRPB2, SNRPD1, SNRPD2, SNRPN, SNU13, SNW1, SOAT1, SON, SP1, SP2, SP3, SPAG5, SPAG9, SPART, SPATA2, SPATS2, SPATS2L, SPEN, SPR, SPTAN1, SPTBN1, SPTLC1, SPTY2D1, SQSTM1, SREK1, SRFBP1, SRP14, SRP54, SRP68, SRP72, SRP9, SRPK1, SRPK2, SRPRA, SRPRB, SRRM1, SRRM2, SRRT, SRSF1, SRSF10, SRSF11, SRSF2, SRSF3, SRSF5, SRSF6, SRSF7, SRSF9, SSB, SSBP1, SSR1, SSR4, SSRP1, ST13, STAG2, STAT1, STAT3, STAU1, STAU2, STEEP1, STIM1, STIM2, STIP1, STK26, STK3, STMN1, STOM, STOML2, STRAP, STRBP, STT3A, STT3B, STXBP1, STXBP2, SUB1, SUCLA2, SUCLG1, SUGP2, SUGT1, SUMO1, SUN1, SUPT16H, SUPT5H, SUPT6H, SURF4, SURF6, SUZ12, SWAP70, SYF2, SYMPK, SYNCRIP, SYNJ2, SYNM, SYNRG, SYTL4, TAB2, TACC1, TACC2, TAF15, TAF3, TAF4, TAF5, TAF7, TAGLN2, TAMM41, TANC1, TAP1, TARBP2, TARDBP, TARS1, TASOR, TASOR2, TBCA, TBL2, TBL3, TCERG1, TCF12, TCF20, TCOF1, TCP1, TDP2, TDRD3, TECR, TERF1, TERF2, TERF2IP, TEX10, TF, TFB1M, TFB2M, TFIP11, TFRC, THOC2, THRAP3, TIMM17A, TIMM21, TIMM23, TIMM29, TIMM44, TIMM50, TINF2, TJP1, TKT, TLN1, TM9SF2, TMED10, TMED2, TMED4, TMED5, TMED9, TMEM115, TMEM126A, TMEM126B, TMEM131, TMEM165, TMEM209, TMEM237, TMEM33, TMPO, TMSB10, TMSB4X, TNK1, TNPO1, TNPO3, TNRC6A, TNRC6B, TNS3, TOE1, TOMM22, TOMM40, TONSL, TOP1, TOP2A, TOP2B, TOP3B, TOPBP1, TOR1AIP1, TOR1AIP2, TOX4, TP53BP1, TP53RK, TPD52, TPM4, TPR, TPX2, TRA2A, TRA2B, TRABD, TRAP1, TRIM25, TRIM26, TRIM28, TRIO, TRIP12, TRIP13, TRIP4, TRIP6, TRMT1, TRMT10C, TRMT1L, TRMT5, TRMT6, TRNT1, TSFM, TSLIG3A, TSLIG3B, TSR1, TTC1, TTC17, TTF1, TTF2, TTK, TTLL12, TUBA1B, TUBA4A, TUBB, TUBB3, TUBB4B, TUBB6, TUBG1, TUBGCP2, TUBGCP3, TUFM, TUT4, TUT7, TWF1, TWF2, TXLNA, TXLNG, TXN, TXNL1, TYMS, U2AF1, U2AF2, U2SURP, UBA1, UBA2, UBA52, UBAC2, UBAP2, UBAP2L, UBE2I, UBE2L3, UBE2N, UBE2O, UBE2S, UBE3C, UBR4, UBR5, UBTF, UBXN1, UFL1, UFM1, UGDH, UGGT1, UHRF1, UIMC1, UNC45A, UPF1, UPF3B, UQCRC1, UQCRC2, UQCRFS1, UQCRQ, URB1, URB2, USO1, USP1, USP10, USP14, USP16, USP19, USP34, USP36, USP39, USP42, USP5, USP7, USP9X, UTP11, UTP14A, UTP15, UTP18, UTP20, UTP25, UTP3, UTP4, UTP6, VANGL1, VAPA, VAPB, VARS1, VASP, VAT1, VCL, VCP, VDAC1, VDAC2, VDAC3, VGLL3, VIM, VIPAS39, VIRMA, VPS26A, VPS35, VPS51, VPS52, VRK1, WAPL, WARS1, WASHC4, WASL, WBP11, WDHD1, WDR1, WDR12, WDR18, WDR3, WDR33, WDR36, WDR43, WDR46, WDR5, WDR6, WDR70, WDR74, WDR75, WDR76, WDR77, WDR82, WDR83, WIPF1, WIZ, WNK1, XAB2, XIAP, XPC, XPO1, XPOT, XRCC1, XRCC5, XRCC6, XRN1, XRN2, YAF2, YAP1, YARS1, YARS2, YBX1, YBX3, YIF1A, YIPF5, YLPM1, YME1L1, YTHDC1, YTHDC2, YTHDF1, YTHDF2, YTHDF3, YWHAB, YWHAE, YWHAG, YWHAH, YWHAQ, YWHAZ, YY1, YY1AP1, ZBTB10, ZBTB11, ZBTB21, ZBTB33, ZC3H11A, ZC3H14, ZC3H15, ZC3H18, ZC3H3, ZC3H4, ZC3H7A, ZC3HAV1, ZC3HC1, ZCCHC17, ZCCHC3, ZCCHC7, ZDBF2, ZFC3H1, ZFHX3, ZFP91, ZFR, ZFYVE16, ZMAT2, ZMPSTE24, ZMYM3, ZMYM4, ZNF106, ZNF148, ZNF207, ZNF24, ZNF280C, ZNF280D, ZNF281, ZNF326, ZNF384, ZNF451, ZNF462, ZNF512, ZNF512B, ZNF592, ZNF598, ZNF609, ZNF622, ZNF629, ZNF638, ZNF644, ZNF687, ZNF8, ZNF800, ZRANB2, ZSWIM8, ZYX
